Source: Rummagene, which extracts columns of genes from supplementary tables. Genes are given as human symbols even where the study used another organism, and not in the table's order.

Genes (16): ACTA2 ATF3 BIRC2 CCL2 CD163 FN1 IL13 IL6 MMP9 MRC1 NFKB1 RELA TGFB1 TIMP1 TNFRSF1A TNFRSF1B
Column: mmc2.docx-0-Gene

Paper: PMC12664467
